Paper: PMC8249459
Source: Rummagene, which extracts columns of genes from supplementary tables. Genes are given as human symbols even where the study used another organism, and not in the table's order.

Column: 42003_2021_2363_MOESM5_ESM.xlsx-Supp_Fig_4-Predicted_characteristics_of_type_III_TMPs_Hessa_et_al_2007
Caption: Supplementary Data 1. All numerical data and statistical analyses are available in Supplementary Data **2**  Supplementary Data 2
Genes (43): AJAP1, ANKLE2, C1orf210, CBARP, EBAG9, EDA2R, EPHX1, FXYD2, GYPC, KLB, LAT, LAT2, LAX1, LIME1, MLANA, NFE2L1, OST4, PAG1, PNPLA6, PNPLA7, PRR7, RARRES1, RRBP1, RTP1, RTP2, RTP3, RTP4, SEMA5B, SGPL1, SGTA, SIGIRR, SMAGP, STBD1, STOML1, STOML3, SYT14, SYT15, SYT8, TEX264, TNFRSF13B, TNFRSF13C, TRAT1, UNC5CL

Column: 42003_2021_2363_MOESM4_ESM.xlsx-Supplementary_Data_1a-Unnamed_2
Caption: basis, we propose that most type III TMPs (38 in humans, see Supplementary Data **1**)  Supplementary Data 1
Genes (40): AJAP1, ANKLE2, C1orf210, CBARP, EBAG9, EDA2R, EPHX1, FXYD2, GYPC, KLB, LAT, LAT2, LAX1, LIME1, MLANA, OST4, PAG1, PNPLA6, PNPLA7, PRR7, RARRES1, RRBP1, SEMA5B, SGPL1, SGTA, SIGIRR, SMAGP, STBD1, STOML1, STOML3, SYT1, SYT14, SYT15, SYT8, TEX264, TNFRSF13B, TNFRSF13C, TNFRSF17, TRAT1, UNC5CL

Column: 42003_2021_2363_MOESM4_ESM.xlsx-Supplementary_Data_1b-Unnamed_1
Caption: basis, we propose that most type III TMPs (38 in humans, see Supplementary Data **1**)  Supplementary Data 1
Genes (14): AJAP1, EPHX1, KLB, PNPLA6, PNPLA7, RARRES1, RTP1, RTP2, SEMA5B, SGPL1, SIGIRR, SYT14, TNFRSF13C, UNC5CL

Column: 42003_2021_2363_MOESM4_ESM.xlsx-Supplementary_Data_1c-Unnamed_2
Caption: basis, we propose that most type III TMPs (38 in humans, see Supplementary Data **1**)  Supplementary Data 1
Genes (12): ACSL1, ACSL3, ACSL4, ACSL5, ACSL6, AUP1, CISD1, NFE2L1, RTP1, RTP2, RTP3, RTP4
